Paper: PMC4485435
Source: Rummagene, which extracts columns of genes from supplementary tables. Genes are given as human symbols even where the study used another organism, and not in the table's order.

Column: v1.xml-Table_3-Genename
Genes (9): RPL11, RPL35A, RPL5, RPS10, RPS17, RPS19, RPS24, RPS26, RPS7
